Gene lists read by software from the paper's tables and supplementary files (Rummagene). Names were converted to human gene symbols, whatever the organism studied; row order is not kept.

Genes (27): AMBP, APOA1, APOA2, APOA4, APOB, APOC1, APOC2, APOC3, APOC4, APOD, APOE, APOF, APOH, APOL1, APOM, C3, CETP, CLU, LCAT, PCYOX1, PLTP, PON1, PON3, SAA1, SAA4, SERPINA1, TTR
Column: 12944_2020_Article_1381.nxml--Gene_name
Caption: PRM methodology was assembled using data derived from shotgun proteomics analyses as previously described [**1**]  Proteins found in the HDL proteome of controls and DKD subjects. 28 proteins were quantified by PRM Targeted Proteomic in HDL from controls and DKD subjectsSERPINA1AMBPAPOA1APOA2APOA4APOBAPOC1APOC2APOC3APOC4APODAPOEAPOFAPOHAPOL1APOMC3CETPCLULCATPON1PON3PLTPPCYOX1SAA1SAA4TTR

Paper: PMC7488728
